Source: Rummagene, which extracts columns of genes from supplementary tables. Genes are given as human symbols even where the study used another organism, and not in the table's order.

Genes (10): FOXA1, KMT2D, TTN, USP34, SPEN, CSPP1, GATA3, KMT2C, SYNE2, ANK2
Column: 12916_2015_Article_504.nxml--Unnamed_0
Caption: subtype. We found 11 mutations to be independently associated with age at diagnosis (Table **2**)  The independent association between age at diagnosis and somatic mutations(≤45 years, n = 118)Mutations independently associated with young age at diagnosisGATA3Mutations independently associated with older age at diagnosisTTNKMT2DCSPP1FOXA1XISTKMT2CSYNE2SPENUSP34ANK2

Paper: PMC4606505
